Paper: PMC9124067
Gene lists read by software from the paper's tables and supplementary files (Rummagene). Names were converted to human gene symbols, whatever the organism studied; row order is not kept.

Column: JO2022-2305542.nxml--Hospital_days
Caption: site between the two groups after the surgery (P < 0.05) (Figure 5 and **Table 4**)  Postoperatively harden diameter of the injection siteMethylene blue+ICG (24)D1D2D3D4D5D6D7D8
Genes (5): ACKR2 UBA7 MAB21L3 DIO3 DIO2
